Paper: PMC11731592
Gene lists read by software from the paper's tables and supplementary files (Rummagene). Names were converted to human gene symbols, whatever the organism studied; row order is not kept.

Column: mmc1.docx-4-Protein_analyte
Genes (18): IL10, IL4, MAPT, ICAM1, CCL2, BDNF, ENO2, MMP9, TNF, CRP, UCHL1, TIMP1, CXCL10, EGF, CCL18, TEK, IL13, IL6
